Paper: PMC7357298
Source: Rummagene, which extracts columns of genes from supplementary tables. Genes are given as human symbols even where the study used another organism, and not in the table's order.

Column: NIHMS1582599-supplement-1582599_Supp_Dataset_Tab1-3.xlsx-Supplementary_Table_2-Unnamed_2
Caption: 2 colonies with both guides, and 110 were properly assigned to the predicted genotype (**Supplementary Table 1**)
Genes (1135): SMG9, IPO8, EIF2S3, OAS1, TSEN2, RPL32, MSI1, ACO1, EIF3K, CNOT6L, GPATCH4, MRPS16, ZNF768, HNRNPUL1, RPL5, ERI1, AKAP1, MRM3, MTRFR, HNRNPA1, RAVER2, DDX43, PSMB2, UTP20, EDC4, PRPF18, XPO6, NXT1, DAZ2, TNRC6A, IFIT2, NUCLEOLIN, KHDRBS3, RINT1, PURB, MRPL28, EIF5, MTO1, EIF4A2, DHX36, AARS1, IGF2BP3, RPS15, ATXN1, MRPL33, RPL37A, PRPF38A, RPUSD4, RPS4X, GEMIN5, MRPS2, PURA, RPS6, LARP4, EEF1G, RNASEH2C, NSUN2, MRPL32, YBX1, HNRNPUL2, BMS1, DHX40, AGO2, RPL41, RPL3, EIF4E2, CELF4, CNOT2, EIF3D, POP5, SREK1, PPRC1, ENOX2, MRPL11, RBM25, XPO1, CSTF2T, IMP3, SLBP, RNASEK, PUM1, MARS2, EPRS1, YTHDC1, PRPF40B, PPARGC1A, NCBP3, PINX1, SMN1, LSM1, DDX23, RAVER1, TDRD15, ZCCHC17, LIN28A, EIF2D, APOBEC3C, SRRT, LSM5, ZNF346, NARS2, DDX6, PARP1, MRPL38, PTBP1, RNASE9, RNASE11, ZCCHC14, TARS2, RNPC3, MRPL2, RPL36A, PSMA2, RBM11, RPL10L, DKC1, CLK3, CNOT8, DDX5, NONO, EIF3I, SNRPA1, SF1, TRNT1, GTPBP3, TSLIG3A, SAMHD1, CWC15, GTPBP10, WARS2, RPL21, THOC7, DBR1, APOBEC3G, DNMT3B, NUDT21, RBMY1D, SRRM2, UTP14A, EIF3C, SDAD1, CCT8, SRSF2, ADARB1, RPL34, NOP10, HNRNPDL, EWSR1, ZCRB1, PTRH1, EIF1AD, TRA2A, PABPC3, MEX3A, MRPS27, RNF113B, RPL13, ZFP36L1, RPS27, EIF3E, DDX59, FUS, SNRPD1, FUBP1, RFC4, SRSF9, POLDIP3, BRCA1, MAK16, SRSF6, RNPS1, INTS12, RPL13A, CCT7, MRPL35, APOBEC1, RPUSD1, KHSRP, TGS1, DAZ1, GATC, CHERP, MRPS12, ETF1, NSUN6, PPARGC1B, EEF1E1, MRPL51, DHX38, RBM19, TNPO1, XPO7, TSEN54, PTRH2, DHX8, RBM18, MRPS21, YY1, RPL15, DDX41, NUP93, MOV10L1, FASTKD2, PSMD7, RPS11, ELAVL4, MVP, EIF1, SMG8, MRPS31, RPL22, MAGOH, RBM24, HNRNPD, IPO7, MYEF2, SF3A1, AQR, FARS2, EIF1AY, DDX28, METTL25B, RPL29, PURG, DDX25, RIGI, XPOT, HARS2, DDX19B, ARCN1, LSM11, RPTOR, RBM12, CCDC59, ZNF638, EIF2B1, RBM10, SFSWAP, EIF3J, FASTKD3, SLTM, RPSA, ZFC3H1, KPNB1, RBM7, DCPS, POLR2D, NIFK, LSM2, FXR2, RPS28, MRPL40, CPEB1, XPO4, HNRNPCL1, DAZL, NSUN4, PCBP1, METTL14, FBXO17, GEMIN2, PIWIL4, BRIX1, RPUSD2, INTS10, APOBEC3H, COPZ1, IFIT3, EFTUD2, MRPS11, RPL35A, DND1, RPL36, RPL10A, RRP1, SPOUT1, THUMPD1, LIN28B, PPIL4, RPLP2, GPATCH1, ELAC2, CPSF4L, DDX1, ANKHD1, RBM5, ABT1, SMG6, CPSF3, TDRD1, RDM1, RRM1, RRP12, LSM14B, EIF4E1B, ZFR2, IARS2, IPO13, INTS7, VCP, TAF15, FASTK, MRPL13, MRPL55, AIMP1, EXOSC8, EIF3G, A1CF, PTBP2, PLD6, RNASE13, OAS2, EXOSC7, RBM22, ASCC1, TRDMT1, NUP98, EIF4G2, PSMB3, SNRPF, PSMD1, RSL24D1, U2SURP, MRPL27, EIF2S3B, RPL7, CSTF2, PCBP4, PRPF38B, NHP2, EIF2B2, ZGPAT, PRPF19, YTHDF2, RBM4, UTP11, EXOSC1, GPATCH8, MRPL3, CPSF4, ESS2, DIS3L, RPL39, LSM14A, IPO4, XPO5, IPO9, DARS1, ALYREF, UTP15, MRPL17, RNF113A, SARS2, CWC27, RPL26L1, CNOT3, TDRD12, SRSF5, PHB1, ANG, PPP1R12C, SERBP1, EARS2, RPL18, RPL19, AIMP2, EEF1D, CLK1, ZNF579, RPS27L, ENDOG, SON, TRMT2A, YBX2, SPATS2L, PRPF3, RRP9, MARF1, NOL8, RPS8, ZCCHC3, TDRD7, FAM120B, RPS10, RBM44, MRPL16, SFPQ, ZFP36, NXF2, EIF1AX, PRPF4, YARS2, RRP7A, ERI3, RPL6, EIF4ENIF1, RNASE10, RPUSD3, HNRNPA2B1, CPEB3, PAIP1, FBL, EIF4G1, RNASE3, DDX55, NXF1, MRPL53, USP39, PAN3, PAPOLA, CMTR1, METTL2B, HNRNPL, MRPS23, ZNF622, FARSB, RPL4, HTATSF1, NAF1, GRPEL2, RBM14, MRPL37, DDX52, GEMIN6, RRS1, DGCR8, MAGOHB, UTP23, TLR7, PABPN1, DDX20, NUDT16L1, POLR2A, CD2BP2, ADARB2, SCAF8, RNASE12, RNASE8, EIF4E, DDX3Y, RTCB, UTP14C, DDX50, KHDRBS2, NAA38, MRPL30, RBM43, MRPL50, IFIT1, FARSA, MRPL10, NUP42, EIF2A, GRSF1, SF3A3, LARP1, PABPC1L, RBM20, EIF1B, PNO1, EXOSC2, SUGP1, FTO, ACTR1A, UTP18, DQX1, SRSF4, NMD3, LARP4B, SMG5, EIF2AK4, PABPC4L, RNMT, CRNKL1, AAR2, RBM12B, QKI, DDX49, MRPS28, EIF2S1, STRBP, SYF2, IPO11, MRPL49, NCBP2L, SMN2, PABPC4, DHX37, RBM15B, DHX33, PAPOLG, ADAD2, MRPS14, EIF4G3, CDK11B, CWC22, EIF2AK3, UTP6, MEX3C, SRSF10, RPS18, DDX53, THOC1, MRPS9, SNRPE, EXOG, CCT4, VARS1, RBM23, DCP1A, ACIN1, RNASET2, CMSS1, RPS14, IFIT5, SNRPD3, HNRNPK, SNRNP25, EIF2AK1, EIF4A3, METTL5, RPL12, HARS1, CPSF6, DYNC1H1, AGO4, SYMPK, DCP1B, ZNFX1, PSMD6, PSMD11, DIS3, FXR1, CNOT11, CARS1, RBFOX1, YTHDC2, ISY1, SF3B1, NELFE, APOBEC2, RPL39L, EIF3CL, SRRM1, RPS26, TUBGCP3, LSM3, CTIF, TARBP1, EEF1B2, MSI2, ENOX1, INTS9, MRPL12, MRPL41, MRPL44, PABPC1, HNRNPAB, IMP4, INTS6L, FAU, RPA1, DHX30, HNRNPF, XRN1, DDX60L, PRPF39, SF3A2, SNRPB2, XRN2, RPS23, SAFB2, RBFOX3, YARS1, EIF3H, SRSF12, RPA2, TNPO3, INTS6, RBM38, MTIF2, MRPL23, SNW1, RBM45, RPL17, SRP72, SSB, EIF2B4, MRPS18A, DDX24, DROSHA, TRA2B, EIF5AL1, SETD1B, RP9, DHX35, HNRNPU, TSEN34, EXOSC6, ADAD1, SRSF1, BOP1, CCT3, DDX42, MTRF1L, RRP1B, WDR5, NUTF2, SYNCRIP, NOL7, RBMXL1, RPS27A, RRP15, XRCC6, STAU1, HNRNPR, HNRNPA1L2, LSM7, RBM6, KRR1, STAU2, PRPF31, DDX31, DARS2, PABPC1L2A, MRPL34, NIP7, TSLIG3C, LSM4, RBMX, MRPL14, HNRNPH3, THOC3, NCBP2, NOVA2, PUS3, DHX57, CNOT4, CHMP2A, MBNL3, ENDOU, CELF5, CARS2, IARS1, DNAJC17, RPLP1, SF3B6, SPATS2, CCDC86, NAPA, NUP153, TAF2, INTS5, PHF5A, RPL30, MBNL2, PNPT1, EXOSC4, UPF2, RBMY1F, GEMIN4, FASTKD1, MRPL42, SNRPD2, PAIP2, GTPBP2, FASTKD5, DDX27, RPL8, BICC1, LRRC47, INTS8, RUVBL2, MRPS22, CILK1, INTS3, MRPS24, CACTIN, EIF5A2, RNASE7, CELF3, NANOS1, RTL3, TDRD10, DDX18, DHX29, RBM42, MRRF, SRSF7, SF3B3, RBMY1E, CNOT1, TFIP11, RBM27, OAS3, RBPMS2, ERI2, AGO1, SNRPA, DHX15, RPL37, LSM6, G3BP1, RANGRF, MECP2, HNRNPLL, LSM10, NR0B1, MRPL48, EXOSC9, TSEN15, PSMA1, CPSF1, RPS15A, RPL3L, APOBEC3B, SNRNP48, CELF2, COPS2, DDX54, PARN, PARP12, RPL10, PAN2, RPS20, RPL22L1, UPF3B, DHX16, TUBA1B, CSTF3, LARP7, MRPL45, MEX3B, EMG1, HNRNPC, SMNDC1, ZFR, MEX3D, ELAVL3, ATXN2, RPS4Y1, ATXN2L, SRSF11, INTS4, PELP1, DDX39B, EIF5A, PIH1D2, MRPL9, KHDRBS1, RPL23, IGF2BP2, SNRNP35, EIF3B, ZFP36L2, MRPL18, MRPL43, GPKOW, PCBP2, SUPT5H, RPS3, EIF2B3, PABPC1L2B, SNUPN, RPL14, HNRNPA0, KRAS, COPB1, APOBEC4, NSRP1, DDX56, PSMA3, GAR1, CNOT10, SNRPN, RBM15, UHMK1, SRP68, INTS11, PARK7, MRPL54, FTSJ1, CLK2, RBFOX2, RPL23A, RBMX2, PIWIL2, DHX32, RBM33, MRPL20, AGO3, BOLL, MRPS18B, CIRBP, UPF1, FUBP3, DAZ4, RNASEH2B, SRRM3, METTL1, RPS9, DDX4, SNRPG, YTHDF3, GLE1, RBMXL2, EEF2, ELAVL1, EXOSC5, MRPL19, RPS3A, MAZ, RPS24, ZNF106, GTPBP1, RBM3, EIF2AK2, RBM8A, PRPF40A, LARP6, APOBEC3A, LSM12, METTL2A, MRPL15, EIF2B5, RNASEH2A, LUC7L3, MTPAP, MRPS15, RNASE4, LARP1B, RPL38, PAPOLB, DNAAF6, EEFSEC, RPS12, TLR3, RBM46, SRP9, EIF4E3, SMG7, SNRNP200, ESRP1, PARP4, NXF2B, EIF3A, TARBP2, USB1, RPL9, RBM39, TLR8, RBMY1A1, MRPS25, THOC2, TIA1, MTRF1, MRPL21, RBMS3, SNRNP70, DICER1, AARSD1, PTBP3, SKIC2, MTIF3, U2AF2, PUF60, SRPRA, NUDT16, MTHFSD, PUS1, RPL7A, DDX47, RPS2, RPL18A, CELF6, ADAR, RPL28, EIF3L, CLK4, TUBB, RPL36AL, SART1, TARS1, PSPC1, HNRNPA3, CDC40, RNASE6, DDX17, EIF5B, SMG1, LUC7L, DDX51, RBM41, RNASEH1, EIF3M, NOVA1, RBM28, RPLP0, PARS2, ANKRD17, RBMS1, MRPS17, EXO1, RPS13, SRSF3, RAE1, TDRD3, ZRSR2, APOBEC3D, RARS2, ZCCHC2, RSL1D1, SUGP2, RPS25, PABPC5, MRPL46, CLP1, RPL35, INTS1, RPS7, RPL27A, RPS19, DDX39A, DDX21, RPL27, RPS17, TDRD5, CELF1, EIF2S2, CDK17, SART3, NSUN5, SLU7, EIF4H, GEMIN7, OASL, SF3B4, MRPL57, RPS5, RBMY1J, RPS29, FTSJ3, MRPL1, PIWIL1, POLR2I, ZCCHC9, FIP1L1, DDX10, CLTC, RPS4Y2, MRPL36, DCP2, NXT2, MRPS30, THOC5, EEF1AKMT2, RNASEL, FMR1, KGD4, WARS1, MOV10, POP7, YTHDF1, GEMIN8, PRPF8, MRPS34, NXF3, DHX34, NKRF, ALKBH8, SPEN, SRSF8, PUS7, EXOSC10, LARS2, RBPMS, MRPS18C, YBX3, MRPS7, IPO5, TDRD9, METTL3, RARS1, MATR3, RBMY1B, PUM2, DDX60, NANOS2, DNMT1, UTP3, CPEB2, SNRPC, GAPDH, RRBP1, RRP36, RBM48, THOC6, RPN2, TNPO2, MRPL24, RRP8, ATXN1L, RNASE1, HNRNPH1, CNOT6, EEF1A2, RPL11, RBM47, RBM4B, RBMS2, DDX19A, CPSF2, FAM120C, RPS21, RALY, AUH, SAFB, DDX3X, GTPBP4, MRPS6, SLIRP, CPEB4, ZCCHC24, RNF17, LUC7L2, RBMXL3, ZC3HC1, NARS1, FASTKD4, TRNAU1AP, CDC5L, HNRNPM, VARS2, PUS10, HDLBP, RNF112, EIF4B, EEF2K, RPL24, IGF2BP1, MAEL, PIWIL3, SCAF4, MRPL22, SNRPB, ADAT3, SF3B5, EXOSC3, MRPL52, MBNL1, MRPS35, DHX58, RBM34, EIF4A1, MRPL47, CSTF1, UPF3A, MRPS5, TIAL1, PNLDC1, SF3B2, RAN, MRPL39, NSUN7, PPIE, MRPS10, RALYL, RPL31, NANOS3, UBAP2L, RTCA, CPSF7, SRP14, SNRNP27, NACA, PRPF6, PHAX, RPS16, CASC3, ZC3HAV1L, RBM26, HEATR1, RPL26, LARS1, G3BP2, MRPS33, ELAVL2, MRPL4, AARS2, PABPN1L, DHX9, PSMC4, EIF3F, RBM17, ADAT2, DAZ3, PUSL1, KARS1, PAIP2B, ESRP2, NSUN3, U2AF1, EDC3, TARDBP, PUS7L, PCF11, HNRNPH2, PRKAB2, DAZAP1, TDRD6, INTS2, TNRC6C, PTRHD1, PRP4K, DDX46, SRRM4, MRPS26, SNRNP40, EEF1A1, SND1, RNASE2, PCBP3, TNRC6B, CNOT7, APOBEC3F, EIF6, IFIT1B, U2AF1L4, SETD1A, TDRKH, REPIN1, RPL7L1, TUT1, MRM2, CWC25
